Source: Rummagene, which extracts columns of genes from supplementary tables. Genes are given as human symbols even where the study used another organism, and not in the table's order.

Genes (6): SYK, AMBN, PENK, CP, GRAP2, BLK
Column: pone.0287602.pdf-3-Genes

Genes (42): DNAH8, INTU, ANO7, DLEC1, OR6K2, MSS51, AGMO, TTN, ENTHD1, SYT15, SDR39U1, CAPN9, SFI1, ZNF813, ASXL1, FAM209A, NEURL2, IFIH1, MTUS1, EFCAB3, KRT76, ABHD15, EHHADH, VWA8, ABCB5, OR10C1, MMP10, PEX7, PPP1R3D, OR6V1, CCDC66, SPZ1, SACK1A, EGFL8, GUCA1C, TMEM273, RABEPK, COL6A5, S100A3, PTCHD3, FAM209B, SFXN3
Column: pone.0287602.s004.xlsx-AF0_01_GNomAD_MoreThan2Variants-S2_Table_I_Genes_with_two_or_more_variants_and_count_of_variants_in_lymphoid_cancer_cases_and_gnomAD_controls_for_allele_frequency_1
Caption: genes with ExAC controls. Data underlying the results of burden testing are summarized in **S3 Table**  Genes with two or more variants and count of variants in lymphoid cancer cases and GnomAD or ExAC controls, for allele frequencies ≤1% and ≤0.1%.(XLSX)  Click here for additional data file

Genes (38): IFIH1, GUCA1C, COL6A5, TMEM273, FAM209B, SFXN3, CCDC66, SDR39U1, SPZ1, EHHADH, RABEPK, TTN, MMP10, FAM209A, PEX7, CAPN9, ZNF813, PTCHD3, SFI1, EFCAB3, NEURL2, INTU, OR10C1, DLEC1, KRT76, S100A3, SACK1A, MSS51, ABHD15, SYT15, ENTHD1, C2orf76, VWA8, EGFL8, AGMO, PPP1R3D, ANO7, OR6K2
Column: pone.0287602.s004.xlsx-AF0_01_ExAC_MoreThan2Variant-S2_Table_III_Genes_with_two_or_more_variants_and_count_of_variants_in_lymphoid_cancer_cases_and_ExAC_controls_for_allele_frequency_1

Genes (5): PEX7, EHHADH, INTU, VWA8, TTN
Column: pone.0287602.s004.xlsx-AF0_001_ExAC_MoreThan2Variant-S2_Table_IV_Genes_with_two_or_more_variants_and_count_of_variants_in_lymphoid_cancer_cases_and_ExAC_controls_for_allele_frequency_0_1

Paper: PMC10306212
